Paper: PMC7724090
Source: Rummagene, which extracts columns of genes from supplementary tables. Genes are given as human symbols even where the study used another organism, and not in the table's order.

Column: fonc-10-574011.nxml--Name
Caption: these in the context of EGFR, TGF-β, p53 and stemness-related pathways. Table 1 and **Table 2**  Deubiquitinases in Glioblastoma (GBM)USPs (Ubiquitin Specific Proteases)USP1USP2aUSP3USP4USP5USP7 (HAUSP)USP8 (hUBPy)USP9XUSP10USP11USP13USP15USP18USP22USP28USP48CYLDOTUs (Ovarian Tumor Family)A20 (TNFAIP3)JAMM/MPN+ FamilyBRCC3CSN6
Genes (16): BRCC3, COPS6, CYLD, USP1, USP10, USP11, USP13, USP15, USP18, USP22, USP28, USP3, USP4, USP48, USP5, USP9X
